Gene lists read by software from the paper's tables and supplementary files (Rummagene). Names were converted to human gene symbols, whatever the organism studied; row order is not kept.

Genes (12): CXCR4 TNFSF12 MMP2 CCL5 CCR2 CD68 GAPDH MMP14 IL6 CCL2 MMP10 MMP9
Column: fphys-10-00087.nxml--Target_gene
Caption: mix (Vazyme), 1 μL of cDNA, nuclease-free water and 300 nM of each primer (**Table 1**)  Primers used for qRT-PCRCD68F4/80TNF-αINF-γIL-1βTGF-βIL-6Col1a1Col3a1MMP-1MMP-2MMP-9MMP-10MMP-14CCL2CCR2CCL5CXCR4TWEAKFn14gp91phoxGAPDH

Paper: PMC6382023
